Paper: PMC11595261
Gene lists read by software from the paper's tables and supplementary files (Rummagene). Names were converted to human gene symbols, whatever the organism studied; row order is not kept.

Column: ijms-25-12149.nxml-Table_2-Gene
Genes (30): AGPAT5, ASB4, CRTAP, DNAJC12, ETV5, FAM149B1, FAM161A, FRMD5, FZD3, GRPEL2, IGFBP5, KLHL36, KLK11, LAMP1, LRIG1, LRRFIP1, MCM9, NCKAP5, PCNT, PPP1R9A, PSMB10, RIMBP2, RNF168, RRAGA, SPTLC2, SRSF11, TAS2R1, TMEM182, VAMP2, ZBTB49
